Paper: PMC11651724 (part 1 of 2)
Source: Rummagene, which extracts columns of genes from supplementary tables. Genes are given as human symbols even where the study used another organism, and not in the table's order.

Column: NIHMS2015411-supplement-Supplementary_Table_3.xlsx-Neutrophil-gene
Genes (115): BST2, GBP2, RNASET2, PABPC1, C1GALT1, MTHFS, GBP3, SIGLEC14, SERPING1, JPT1, TNFAIP6, STAT1, ELF1, SP140, MAP2K3, PARP14, MDM4, CLK3, OAS2, RNF213, IL1RN, FBXO6, IFI16, IFI44, STAT2, XRN2, PPT1, SEC22B, RIGI, ISG20, SOCS3, CXCR1, NECAP2, SAT1, MX1, AZI2, OASL, NOTCH2NLA, DGAT2, IFITM1, PIGS, OAS3, TRIQK, SNX29, IFIT2, TRIM22, MT2A, TSTD1, PLAUR, IFI44L, IFI35, SNX2, FGL2, IRF7, EPSTI1, NT5C3A, H3-3A, GSTK1, NADK, PLSCR1, MYL12A, CHI3L1, PPP1R15A, LAP3, IFIH1, LGALS9, ANXA1, PRPF40A, FOLR3, TIMP1, H2AZ1, GABARAPL2, TSPAN14, IFIT1, LY6E, PIM2, GBP1, FCGR2A, NAPA, UBE2L6, HLX, TSEN34, HNRNPH1, GBP5, DEFA3, NOTCH2, NFXL1, EIF2AK2, MKNK1, TMSB10, PCNP, XPO6, GNG10, ISG15, LYSMD2, NLRC5, TRIM5, DOCK8, DDX60, ANKZF1, HERC5, P2RY14, IFI6, LRRK2, SCPEP1, UBQLN1, TYMP, XAF1, TNFRSF1A, BID, IFIT3, RSAD2, SRGAP2, OAS1, TPT1

Column: NIHMS2015411-supplement-Supplementary_Table_3.xlsx-Eosinophil-gene
Genes (106): UQCRH, AKAP13, MRPL51, SF3B3, GSTM2, MYNN, CLTA, BSDC1, XAF1, MT-ND5, TAP1, RETREG2, TYMP, MNDA, SMARCB1, USP20, RGS3, ALKBH3, RPL31, COPB1, PSMG2, RPL10A, LY6E, SHISA5, DNAJC19, MX1, ISG15, PARP14, IFIT1, RPL38, PGAP2, DNAJB6, NUCLEOLIN, ARAF, ANKFY1, BST2, MTMR4, USP30, CYB5B, CD52, GLB1, TGOLN2, EIF2AK2, MT-ND6, HVCN1, IFI6, AMPD2, NDUFAF1, NINJ2, RSAD2, MACF1, MT-ND4, MT-CO1, CAMKK2, EPSTI1, CCL23, PRSS21, DMTF1, HEATR5B, LGALS3BP, RBM4, IDI1, DDX60, RAB4B, PCMT1, PARP9, EDC4, RPS6KC1, RBM39, DHX36, PMP22, HERC5, PGLS, HEATR5A, IK, NELFE, ZNF292, HPF1, RPL37A, LILRB2, RPL7A, DKC1, RNF213, IL34, PGK1, PARP12, MICAL1, UBR2, HLA-F, ADGRG5, ATXN7L1, EHMT1, DLD, PRDX5, SEC23B, SPRYD3, ARIH2, SLC25A45, QNG1, H2AZ1, IFIT3, PHB1, CYBA, SH3KBP1, ACD, VAMP7

Column: NIHMS2015411-supplement-Supplementary_Table_3.xlsx-MastCell-gene
Genes (55): GAA, TNPO1, INAFM2, TMEM128, CYB5R4, MNAT1, NUCB2, AZIN1, SARAF, DDX47, INTS9, IFI44L, VAMP3, MIEN1, RABGAP1, MRPL33, MECP2, RFXANK, ISOC2, SELENOT, ARPC5, RAMAC, FAM111A, ZNF292, LRR1, SNW1, KXD1, GMPPA, BUB3, RAD51, HMGN4, STAT5B, CORO7, NOL12, TSG101, ACSF2, EMC7, PMPCB, TRIP11, GRB2, TIMMDC1, CCT7, L3MBTL1, CKS1B, CHCHD2, DYNC1LI1, ZNF135, STAT3, PRDX6, LNPEP, COA5, ITM2B, LIMD2, LRCH4, AIG1

Column: NIHMS2015411-supplement-Supplementary_Table_3.xlsx-CD1C_cDC-gene
Genes (51): PSMB9, SPG11, NFKBIZ, STAT1, IRF1, CLPP, SNRPE, IFI6, DUSP1, SDCBP, MT2A, PLEK, FCN1, NLRC5, SCPEP1, TAP1, IFITM3, FGR, SQOR, IRF7, PSME2, GIMAP7, IFITM2, PSAP, LY6E, ZFP36, GBP1, LAP3, NFKBIA, IFI44L, S100A9, FCGR2B, HLA-DQA1, TNFSF10, HLA-DRB1, LGALS3BP, SLC7A7, IER2, CST3, WARS1, HLA-DRB5, METTL9, MTMR11, FPR1, MX1, TYMP, UBE2L6, IRF9, HLA-F, S100A8, ISG15

Column: NIHMS2015411-supplement-Supplementary_Table_3.xlsx-pDC-gene
Genes (83): NDUFS7, RPS26, OAS1, MAD2L2, MT-ND5, ZFAND5, SECISBP2L, RAN, DCTPP1, PSME2, RPL22L1, DYNLRB1, SP110, EIF2AK2, PRPF40A, B2M, RPLP1, LY6E, PLAC8, JCHAIN, IGSF6, EPSTI1, GNG5, BST2, MILR1, DERL3, TRIM34, IFI44L, MRPL30, RBM3, PSMA4, SAMD9L, LAP3, EIF3C, AGPAT2, ZMAT2, SSR4, XAF1, OS9, MX1, HSPA9, IFITM2, ENSA, VKORC1, PFKP, UFC1, TRIAP1, TMA16, STAT1, RTRAF, SPIB, CHD2, SYNGR2, IRF7, HLA-B, RGS2, STX8, PRR5L, NFKBIZ, UBE2L6, TXN, HLA-C, ERCC4, TOM1, IFI35, OAS2, PSMB9, LGALS9, HLA-A, PCMTD1, LAS1L, NOTCH4, NPM1, MFAP1, ISG15, PARP9, ZSWIM7, SEC23IP, CRELD2, CHMP5, NSA2, IFI44, RPL26

Column: NIHMS2015411-supplement-Supplementary_Table_3.xlsx-CD14Mono-gene
Genes (58): PARP14, CCL3, IFITM3, TAP1, NAMPT, OAS2, EGR2, KLF6, TCOF1, UBE2L6, BTG2, PPP1R15A, C1QA, IL1B, ISG15, IFI6, PSMB9, OAS1, IER2, IFI44L, EPSTI1, CD9, MX1, FOLR3, HLA-DPA1, LY6E, TUBA1A, RNF213, JUNB, XAF1, GBP1, PSME2, CYP1B1, IFITM1, IFIT3, C1QB, STAT1, PARP9, H2AC18, IFITM2, APOBEC3A, IRF9, IRF1, IRF7, DEFA3, MX2, SGK1, CXCL8, OAS3, EGR1, G0S2, DYM, ZFP36, SAT1, IFI44, LAP3, IFIT2, TNFSF10

Column: NIHMS2015411-supplement-Supplementary_Table_3.xlsx-CD16Mono-gene
Genes (59): SLC31A2, FCN1, CXCR4, IRF7, TNFSF10, PARP9, MX1, PLAC8, TAP1, HLA-DRB5, LAP3, ISG15, IFITM3, IFIT3, OAS1, IFI44, SH2D1B, IFITM2, IFI6, OAS3, TRIM22, LY6E, PSMA1, TMEM176B, CDKN1A, IFIT1, UBE2L6, NLRC5, MNDA, IFI44L, XAF1, PLSCR1, GBP1, ZFP36L1, APOL3, PSMA4, RPS26, HLA-DPB1, GBP2, PLAAT4, EPSTI1, PPP2R3C, IFIT2, HLA-DRB1, TMEM176A, GIMAP2, HLA-C, HLA-A, OAS2, PSME2, CYFIP2, MT2A, SIDT2, IFITM1, EVI2A, HSPA1A, APOBEC3A, HLA-B, STAT1

Column: NIHMS2015411-supplement-Supplementary_Table_2.xlsx-Neutrophil-gene
Genes (1209): CNIH1, SORL1, PFN1, DGKA, PSMD8, SERBP1, RPL37, TMEM91, UBN1, PRR5L, KPNB1, DHX58, ERAP1, DHRS7, VAT1, DYNLT1, CD5L, RPL41, CLEC4D, ATP5PD, APOBEC3C, ISG15, SOD1, FCGR2B, DBNL, PDK3, IRF1, RPS8, AXL, ANXA2, CRISPLD2, SCARF1, SSB, CARD16, BTF3, SNX20, CXCL10, FAS, RPL13, SSH2, TXNIP, RPL19, PGAM1, HLA-DQB1, SOAT1, FCGR1A, MT-CO2, RIPOR1, KLHDC8B, RPL6, ABCC5, PI3, CNIH4, RPL4, HSPE1, DDX6, UBA52, TRIM14, TMEM14C, MICAL2, SELENOF, WSB1, RSU1, IFI16, ACAA2, SRGN, SSR4, RPL29, LOC102724594, CEACAM4, RPL35, LAMP2, NT5C3A, TMEM11, CAPG, GPAT4, FBXO6, PTK2B, NLRC5, RBM39, CLEC10A, RIPK3, MKNK2, COMMD9, FADD, CPPED1, CCNDBP1, GLIPR2, RTF2, TXNRD1, CASP4, CLEC4A, LILRA5, ROPN1L, RNF144B, RPS27A, FPGT, RPS16, HEXD, H2AC18, CACYBP, XAF1, DEFA1B, CD37, VDAC2, GDI2, CRIP1, TNFSF10, CCR1, NEK6, KCNAB2, ADGRE3, NDUFA5, MBOAT1, HLA-A, NSMAF, DOK3, SAT1, POLB, EIF3F, SLC25A3, ATP6V1A, SEC62, RAB34, TOP3B, E4F1, UNC13D, JAML, SDHC, ALDOA, MED11, RAC1, BLVRA, CD55, SULT1B1, CYBA, RTRAF, ADGRE1, TOR1B, SAMD9L, LIN37, ST13, PARK7, EMP3, MME, RIGI, SSBP1, CENPX, TSPAN32, NOL12, TIMP1, SCP2, SLCO4C1, RHBDF2, PNPT1, RPL38, SNRPB, HSP90AB1, LPCAT2, TRIM28, RPS15A, CXCL8, TAX1BP3, DCTN4, FCER1G, NAPA, SLC15A4, RPS17, HSP90AA1, GCA, TWF2, RAC2, SMIM3, ANXA5, IGBP1, VNN2, RPL22, PSMA5, CD274, ACAP1, HLA-DQA1, SP100, RNF130, ZCCHC2, RPL5, IFIT5, IMPDH1, CYFIP2, SELENOP, RPS9, MTHFS, LSM2, SRI, UBB, RUFY3, ETV7, MS4A6A, CEACAM1, CCR3, NASP, IFI6, ELF1, CYB5A, TUBA1C, SUB1, STARD7, STAT2, GPX4, HNRNPA2B1, S100A4, DHRS9, ATP6V0E1, RGS14, AKAP13, ACO2, SMDT1, RPL32, NDUFA2, GBP3, LSM10, NPC2, A2M, POP7, GIMAP5, TCF4, CMPK2, UFC1, DNPH1, GPX1, DEF6, NAAA, MPP1, SF3B3, CAMP, EIF4A1, UXT, PRDM1, IL18RAP, UBXN1, PDLIM7, CDK5, RPL14, HSD17B11, PCNX1, PDHB, KCNJ15, PGD, G6PD, YIF1A, RNF24, AP1S2, PSMB2, PRXL2A, AGTRAP, TOMM7, ACOT9, HLA-DRB5, OLA1, RPS6, MYH9, HLA-DMB, MCM5, STEAP4, HMGB2, SRPK1, IRF9, U2SURP, EIF2S2, CYSTM1, CXCR4, TUBB, RBBP7, YY1, COX5A, SERPINA1, RPS29, TAP1, RPS24, BEX4, NR1H3, CCT6A, TM6SF1, VAMP8, C1QC, NUB1, PADI4, PSME1, PPP1CA, SPIC, LBR, MNDA, G3BP1, MT-CYB, RACK1, SERPING1, TOLLIP, SLC40A1, SUCLG1, PSMA4, RPL8, NDUFB3, RPS20, RPL18A, KPTN, CDC42EP3, SMCO4, APOL6, PSTPIP1, STK38, SLC7A8, ITPK1, RPL27, GPI, ATP5F1A, RBCK1, TXN, RPL27A, SLPI, GSTK1, ANKRD22, PSD4, FTL, KATNBL1, P2RY13, CUTC, PEPD, H2BC21, BID, MITD1, ATM, TPM3, RPL18, TUBA1A, ARHGAP26, SLC25A6, PML, CD164, GIMAP2, SLC25A5, RPL36, EXOC3L1, PRKDC, SLC4A2, SH3GLB1, NME7, SERINC3, IFIT1, RNASE1, ZBED11, SP110, COX8A, ENO1, HDLBP, PUF60, MARCHF1, ANPEP, PSMA6, OSTC, CTSD, UBE2N, RPS5, SPATA13, DYNLL1, PGLYRP1, NOD2, SP140, CXCL1, HPS1, SAMHD1, PARP10, ATP5IF1, CALHM6, FCHO2, PHF11, UBXN2B, CALM1, CD46, SDF2, IRF7, DOCK5, ARB2A, F5, AIF1, YTHDF3, MS4A4A, CD177, PRDX1, COX6C, RTP4, FOS, H2AC6, TRIM21, MRPS11, MCEMP1, CSF3R, DYSF, TALDO1, LY6E, EEF2, SF3B5, CORO1A, RASGEF1B, SNX2, NTAN1, APRT, HNRNPA1, HTATIP2, ARG1, BCL6, ATP5MC3, RPL36A, TMSB10, CSTB, MDM2, SNAPIN, GHRL, PRMT2IP, COA4, PSMC5, RPS25, ERP29, ATG3, CNN2, MT-ND4L, NCOA1, FCAR, BIN2, PPA1, NSA2, LCP1, FBXL5, MOV10, LRPAP1, LSM7, DRAP1, WARS1, SLC10A7, TRNAU1AP, CKB, DNAJC3, MT-ND2, SLC6A6, CYTH4, CAPZA1, CD48, HARS1, IFIT2, NHP2, SNAPC5, SULT1A1, ATP5MG, PPCDC, JKAMP, TRIM22, EIF4G2, S100A12, SMS, MPDU1, RPL9, RPL23, NDUFB2, SLC2A8, MTARC1, PLSCR1, RPLP1, NLRP12, GLRX3, RAB8A, GBA1, TAGLN2, COQ5, RHOC, TMX4, ECHDC1, IDO1, PKM, NME2, GLRX, CAMK1, MT-ATP8, JAK2, VPS29, SHFL, TIFA, COX7B, LGALS9, RPL24, APEX1, VAMP5, YEATS4, PARP14, PLD4, RPL10, GNG5, SIGLEC14, FBXL13, GTF3C6, CDC42SE2, DPYSL2, CLTA, SLC20A1, COXFA4, TGFBI, RPS15, VPS16, MX2, ATP5MC2, FIBP, UCP2, RPLP0, TNFAIP6, SUMF2, PROK2, S100A6, NDUFA12, NADK, REEP5, FGR, ACTG1, CD163, CFP, RPS13, PAM16, IFI30, TPD52L2, GATM, PSMA1, ST3GAL4, YWHAE, GNAS, FAM217B, DEF8, COX4I1, AZI2, PID1, MYO5A, UBE2L6, PSMC4, PDCD1LG2, TNFAIP3, PDZD11, AP2S1, NMI, COMMD7, RPS14, CIMAP1B, PPP2R5C, MTO1, CCT8, B2M, TDRD7, PLIN3, MS4A7, SLAMF7, SHISA5, TUBA4A, ARRDC1, VAPA, TRAFD1, ARID5A, BST2, SFI1, CD63, ALDH3B1, CCDC159, S100A11, AIM2, ARL6IP5, GSN, DYRK4, GNG2, CHCHD1, MRPL9, ATG7, LGALS3, SLC37A3, EFHD2, FANCA, NECAP1, OAS2, RPS3A, SELENOH, CR1, TMEM253, MCTP2, ESD, ZNF277, APLP2, PARP12, RMND1, PPP2R1A, MMP9, C1GALT1, RPL26, GYG1, SEPTIN7, GBP2, IFITM1, RPLP2, EDF1, LMBRD1, ABI3, ADGRE5, PLAAT4, RPL34, DOCK10, SET, TNFSF13B, NCF1, MAX, BATF2, SIVA1, TRAPPC2L, CDC123, YWHAZ, THOC7, C14orf119, CD300A, EIF3M, OAS3, SNX17, ANXA3, GPBAR1, NDUFS4, NAIP, GGTA1, TXNDC17, BST1, TNFAIP2, PLAUR, GPAT3, ADA2, CD74, CCPG1, PSMD6, RPL37A, SLX1B, EIF3G, SCARB1, NDUFA11, SEPTIN4, HLA-DRA, TRIQK, FABP3, GFM2, CASP1, CIRSR, PHACTR1, EIF3K, RSRC2, RPL12, UQCC2, TMEM167A, SCARB2, CRTAP, SRP9, RPS23, KLHL24, HERPUD1, MCM4, RBL2, GLIPR1, OASL, CHST7, HSPD1, ZC3HAV1, RABEP1, G0S2, TMEM243, CD44, PYURF, VSIR, RPS19, PLD3, TLR4, SRGAP2, MIF, TTR, NKX3-1, LIMD2, HERC5, HEBP1, PECAM1, NMT1, NRBF2, DAPP1, STK17B, CLEC2B, HAUS1, RPL10A, ALOX5, ATP6V1B2, TRDMT1, NDUFS8, TNFRSF10C, RPS4X, YJU2B, CDKN2D, IL1RAP, BTN3A3, CARS2, RPS10, RPS7, BTNL8, AMPD2, C1QB, SNX8, CNOT7, PHOSPHO1, CMC2, CCNL2, CLEC12A, CLIC2, RAB27A, TM9SF2, BIRC3, TSEN15, CD14, IFI35, TOB1, EIF3L, KLF6, DDX1, PPFIA1, ALDH2, CHD4, AKR1A1, ZFP36L1, NAMPT, RPS11, SULF2, SLC31A2, PRDX3, AP2B1, RAB24, PPIB, CBR1, DOCK4, CD47, NPL, CXCR1, CLIC1, ATP5PO, NECAP2, PSME2, LGALS1, EHD1, WIPI1, CCT5, SEC61G, ADAR, ECHS1, PDXK, TPM4, ASRGL1, IRF2, PCBD1, SELENOW, LTAP1, CDK16, NDUFA1, RUBCN, DPM3, STX17, ASB8, CA4, PPIA, SNX4, S100A10, NIPSNAP3A, TPST2, PGGHG, SUMO2, MAP3K13, GPR162, LRRK2, NSD3, GBP4, COL9A3, COMMD6, MANSC1, ANP32B, SELENBP1, HINT1, UBD, C11orf21, STN1, HSPBAP1, H2AC19, MRPL34, TPI1, ADGRG3, ARHGAP4, RPL30, PRAM1, LGALS2, CIPC, RPL39, CYBB, GBP5, TMEM123, PABPC1, SELL, SCPEP1, RAN, ATG16L2, NBEAL2, PJA2, CFAP298, RPS3, SIGLEC10, PKIB, LAT2, CYP4F3, ALOX5AP, MPZL3, RPS28, TMEM154, ADAM19, TCEAL8, IFI27, NDUFB10, PSMD2, PSMB8, DPEP2, ATP6V1G1, GPNMB, NFE2, PSMC1, TPD52, TBXAS1, PPIF, DDX60L, RTL8C, NUCB1, EPSTI1, SNX5, PHPT1, TTLL4, ITGAM, CALM3, ACTB, RPS12, CAT, ATP5F1C, RPS21, C19orf38, MGST3, RPS4Y1, VIM, MYDGF, TRIM38, MYO1F, DBNDD2, TP53I11, IFITM3, MYL6, LTBR, TOMM20, PCGF5, HLA-DPB1, GSTM1, SPRED2, EPB41L2, LYN, TMEM140, PABPC4, EEF1B2, ITGB2, UBL5, TKT, HNMT, PCNP, MYL12A, CHMP4A, CSTA, FKBP5, CAP1, GPAA1, ITLN1, FCN1, RNASET2, EEF1G, HK3, PSMC3, CASP5, RFX2, APMAP, CXCL12, GALM, BLVRB, PFDN5, DNAJC11, LY86, FOLR2, RGS10, RWDD1, TYMP, NBDY, CD1E, APH1B, HLA-DRB1, PRR13, SEC14L1, RHEB, OAZ1, GMPPA, DICER1, EXOSC3, ELMO1, ARL6IP4, PGM1, MT-ND5, ACSF2, P2RY10, TMEM71, EIF3E, FAR2, SLC7A7, IFI44L, HK2, IFIH1, MX1, PSMB9, CCT4, PIK3AP1, CD52, NSRP1, DRG1, PTMA, TREX1, SMIM20, ZBP1, RPL11, CFL1, MED7, STX11, DNAJA2, CD68, RPS18, EPHB1, NDUFAB1, LUC7L3, FXYD5, PSMA7, IQGAP2, HLA-DMA, GBP1, CST7, OAS1, TPT1, EIF2AK2, GRPEL1, MPZL1, NDUFS5, CACNA1E, HMGN3, TRIM5, LSP1, SNRPD2, CRYL1, ZNF385A, ATP6V1D, GFER, MSR1, SH3BGRL3, NPM1, LOC102724023, APOL2, PSAP, PLXDC2, NACA, RPS27, SCO2, C1orf162, GIMAP4, ARHGAP30, S100A9, FABP1, NAGK, RPL7A, MAEA, STAT1, CHI3L1, PLAAT3, IL1RN, LYSMD2, SRP72, MRPL24, BCCIP, EVI2B, APOBEC3A, PLAC8, CDC42EP2, NAP1L1, CSF2RB, ACADS, RPL13A, PLXND1, NDST1, SCLT1, PRDX5, MT-ATP6, RAP1GDS1, PLP2, RPP21, HSPA1A, EIF3I, DAPK2, GAPT, UBE2E2, GRN, MSRB1, UQCRQ, STK26, YWHAB, TMSB4X, DEGS1, GSTP1, PADI2, RNH1, CLNS1A, NUP214, COX7C, LIPA, ERGIC2, RBP7, SPATS2L, STMN1, SERF2, PGM2, PSMB10, FRG1, LAMTOR4, DSTN, HSPA1B, EEF1A1, RPL7, TSPO, PSMD9, HSPB1, ATP5MF, PBXIP1, FRYL, DTX3L, RTCB, VDAC1, IL2RG, ATP6AP2, VMA21, RBX1, LIN7A, IRF8, UQCR11, NQO2, S100P, NCAPH2, ACSL1, DHRS4, SAMD9, RPS2, DDX60, LTB4R, RPL23A, HCST, KCNJ2, ANAPC15, ACSL3, LDHB, GAPDH, ADAP2, APOBEC3G, FTSJ1, CXCR2, RPL15, BCL2A1, USP10, NBN, PXK, TET2, C3AR1, C2, DGCR6L, PFKFB3, MAPK14, APOL1, ANXA1, NCF4, STX10, ALKBH7, RPL31, DAB2, HLA-E, MARCO, POLE3, ZFAND6, PSTPIP2, PTGER4, ABRACL, RGL4, RPL35A, BZW2, RNF213, NDUFC2, BNIP3L, WDFY1, GTF2A2, USP21, SMAP2, CMTM2, FKBP1A, ZNF354A, SLC25A39, P2RY14, CPVL, RFLNB, RPL28, SDCBP, HIGD2A, GPR141, ISG20, MSL3, CST3, PYGL, S100A8, IFIT3, SQSTM1, TSC22D3, MAT2B, CETP, AFF1, AMDHD2, CDK14, HSPA8, CFD, SLC25A37, IFRD1, SMIM30, C1QA, TSTD1, PWWP2A, LAP3, RPL21, CHMP5, GC, PTPRC, IFI44, GORASP2, ADD3, CORO1B, RUBCNL, ELOC, NDUFB8, ZNF124, LYZ, EIF3H, RTN3, RPSA, CBX3, MGAM, AP3S2, ADAT1, FCGR2A, STIM1, UFM1, CDA, FOLR3, QPCT, RPL17, HPS3, MOB1A, ITSN1, PTP4A3, UQCRB, SRP14, FAU, ORM1, TRAF3IP3, KPNA1, SQOR, HLA-DPA1, IL1R2, EIF3C, SIGLEC5, MDH1, XRN1, ADGRE2, ZRSR2, RGS2, HERC6, CSNK2B, PARP9, FBXO38, MT2A, RPL3, CMTR1, ZEB2, RSAD2, SPPL2A, LAMTOR5, PDCD6IP, SCIMP, SLC2A3, CTSB, AIDA, STOM, LEPROTL1, TUBA1B, LYRM1

Column: NIHMS2015411-supplement-Supplementary_Table_2.xlsx-Eosinophil-gene
Genes (308): PRDX5, SYNE1, SAMD9L, FGL2, SMCHD1, PPIA, CNOT1, RCN3, IFIT3, RPL36AL, EIF3K, TMX1, SAT1, PARP9, ARHGEF7, TM7SF3, TMEM123, AIF1, TMEM255B, SSR3, IFIH1, B2M, FANCA, NAA16, CENPU, PALM2AKAP2, LYSMD2, GSTM4, SELL, RNASE2, PSMD11, WASHC4, IL33R, RASSF1, ZNF792, CMPK2, MT2A, IFI44L, DTX3L, PPP1CB, APOL2, MALSU1, LAMTOR3, VPS8, TRMT2A, TLR1, HLA-DRA, SP100, EIF1, RPS4X, ISG15, GM2A, UTP18, RPS17, CSDE1, ORMDL1, LMBR1, KLF13, CSNK1G1, IFIT2, NMI, SHISA5, DNPEP, QNG1, WDR13, RPS25, ABCF1, OAS3, HFE, FGR, MT-CYB, HEXB, ARF4, SPAG7, NDUFA12, PSME2, ABCA5, RABGGTB, IFI35, RPL35A, ABHD14B, STX17, KPTN, STAT2, HDAC8, OAS2, UBE2L6, LATS1, LTB, SAMD9, RPL8, CD74, CCNT1, IFITM3, GBP2, RBL2, KLHL21, TPT1, IFITM1, RACK1, MFF, MRPL51, ATP5MC3, MTARC1, RPL35, ERAP2, PMM2, TNFSF10, ZBP1, NPIPB12, NSMCE1, GABARAP, NPIPB3, SLC50A1, IFITM2, RPS13, GAB2, NABP1, POP4, UHRF2, FLOT2, UBE2F, HORMAD1, LARS1, CCRL2, SP110, TRIM56, GSDMB, RHOA, TRAPPC10, TREX1, RIGI, SELENOH, PLSCR1, RAN, RNASE3, MRFAP1L1, RBM11, ANKRD42, TASOR2, TRIM5, RAB11A, MARCHF5, TRAFD1, S100A8, PRXL2C, RTN3, TYMP, OSTF1, PLXNC1, G0S2, H2AZ1, IFI6, LSM4, NANS, MRPL46, PML, RPS15A, IFI30, ASB1, FKBP1A, BST2, FRY, MRPL32, PLP2, RTP4, SMPD2, ADORA3, XAF1, S100A11, ALOX5AP, LY6E, SLC25A5, SIGLEC15, PIGC, DRAP1, TET2, ZC3H8, SLC25A45, PLEKHM1, ETV7, SSBP1, PDE6B, UQCRQ, PNPT1, UGT2B11, TMEM176B, CIB1, EPSTI1, MED6, CAPZA1, HSPA4, LGALS3BP, HTATSF1, SFT2D1, KCNAB2, HLA-B, RPSA, IRF9, ARPC1B, TAP1, NPIPB5, CHP1, USP18, RSRP1, RNASEL, PFN1, ALG3, MX2, PI4KB, EMP3, ELOVL1, ANAPC11, IFIT1, ARHGDIB, HLA-C, CUL4B, CAMTA1, PHF11, BTBD9, CHST13, ANAPC2, YPEL5, ATG16L2, SERPINB1, MEGF9, MX1, KMT2A, VMA22, CLEC16A, CYSTM1, HERC6, HEXA, ITGA2B, TNFSF13B, PSME1, PPCDC, RNF213, CFP, DDX60L, LST1, PSMD8, TMEM179B, PDE3B, SYNE2, HERC5, MAML3, IRF7, NUP107, TRAF3IP3, LMAN2, RPL10, DDX60, NACA, TMEM71, RPS26, C1orf174, RAB5C, YY1AP1, SMDT1, TMSB10, OXA1L, STAT1, RPS15, SPCS2, CCT5, MRPL42, DDX3X, S100A9, IFI44, KDM4C, NPIPB4, S100A10, VAMP5, CCDC18, PRR14L, CIAPIN1, PIK3CD, CFL1, PCMT1, MTFR1, SORD, NPC1, PCTP, RGS19, EIF2AK2, ARPC5, TRIM22, ABCD4, USP34, ANKRD13D, TIPARP, CALM1, PARP14, RSAD2, PGLYRP1, H4C2, ABHD12B, IFIT5, RPS8, OASL, HLA-DRB1, ITM2B, PARP12, CTSS, IDO1, ATP6V1B2, UGP2

Column: NIHMS2015411-supplement-Supplementary_Table_2.xlsx-MastCell-gene
Genes (510): NOP16, PKIG, AATF, MRPS26, FAR1, HNRNPR, COMMD10, RPL39, ORAI2, MTHFD2, CACNB2, MAPKBP1, RBFA, CD74, COTL1, AK6, CLDN5, GATA2, AVP, NDUFS3, FARSA, ERI3, SIGMAR1, POLE4, TNS3, TUFM, RAB8A, IQSEC3, PCCB, LSP1, IGLL1, UBE2E3, SND1, RRAGB, ATP2B1, ARMC8, CHMP4A, TRA2B, LRRC23, PAICS, PDIA3, UQCRC1, HLA-DRB5, TBC1D10C, PSMC1, PCNA, FREM1, AHNAK, APOC1, ZNF234, PLEKHJ1, GATA1, SRI, HOPX, P2RX5, RIF1, ACSM3, SELL, MCM2, TESPA1, PDLIM1, NME7, GBP2, PLIN2, PIP4K2A, DGKE, PET117, HLA-DRB1, PDIA6, RAN, RPLP1, NDUFA13, MOV10, PTPRC, MINPP1, CYP51A1, LAMTOR2, LASP1, INKA1, SELENOH, STON2, ABCE1, C1QBP, CYTL1, CRIP1, ILF2, NOG, CSF2RB, UQCR10, LST1, PYCR1, TSEN34, TIMP1, MFAP1, PCLAF, YARS1, CENPX, BLTP3B, MBOAT7, H2AC18, STAMBP, CABLES1, VIM, UTP4, MAN1A2, CLTC, PRKCH, TFRC, NCOA7, LXN, DTD1, MIF, ELMOD3, GART, ERAL1, GLIPR1, SNX6, ADGRG6, TP53RK, GLA, CDCA7, RNF130, CREB3L4, GRPEL1, ATP5MC1, REN, SGIP1, PSMD7, RCSD1, SMPD2, LAP3, GPI, CCPG1, BCAP29, RFK, MCM4, FES, HIGD1A, DHRS3, CDH9, GP1BB, PRSS2, ETFA, B2M, CYTH1, GTF3C2, RELL1, CCT5, MCTP1, FEN1, SSU72, SEPTIN11, STRADB, ABHD14A, NPDC1, WDR46, EIF3I, NAP1L1, RCC1, CIB1, USP14, SMARCB1, NME1, EIF5A, SLC60A2, MSTO1, NME4, PROM1, LSM4, PPIA, DHFR2, WASHC3, PTGER4, EIF4A2, POMP, FCER1A, MRTO4, PSMD6, EEF1D, PSMG3, ENOSF1, ACTB, ARIH2, DPYSL2, TNFRSF1A, CENPM, ERGIC1, CDK2, CYTH4, BTG2, SNX5, ANKRD27, TPSAB1, ACY1, MAMDC2, PSMD2, TBCC, DENND5A, DTWD1, UCP2, PIN1, ENOPH1, OGG1, PLEK, FAAP24, UBE2D3, SYNGR2, TTC5, CNRIP1, DAD1, GBP3, TMEM109, MTLN, SEPHS2, CYCS, PTMA, S100A6, MRPS15, DUT, PNPT1, HLA-DPA1, RANBP1, HBD, HMBS, ALG11, CTC1, SF3B3, PRMT5, MRPL48, ELP5, MYH10, EXOSC4, METTL13, LAPTM4A, NT5C3A, NEK6, UBR4, UNG, H4C5, DYNLRB1, SSBP2, RPS3A, SERF2, METTL1, APBA3, AMPD2, DRAM1, DNAJC19, HNRNPA2B1, SPINK2, MRPL19, ISOC1, NRBF2, KNTC1, FLT3, CALCOCO2, PSME3, RNF19A, PUM3, S100A4, TMED9, TFR2, MRPS12, CD52, PYURF, MSN, HMGN2, CTNNB1, HYAL3, RANGRF, TAF8, DCTPP1, NUDT13, LRCH4, CBX3, PDE4DIP, PFN1, LPCAT3, NAA50, PIR, PRELID3B, XPO7, OPTN, ITM2C, TK1, GBGT1, PSMD10, BEX3, HMGA1, RABEPK, PRXL2B, OAZ1, HNRNPH1, PDCD4, DEGS2, DLC1, UQCC1, TSC22D3, COX7B, FANCI, LIPT2, TMPO, MRPL21, AKR1A1, CALHM2, DNMT1, HSPA8, RPUSD3, EIF4EBP1, LAMTOR1, RABGGTB, LGALS12, PBXIP1, EXOSC7, KIFAP3, SAE1, PLAC8, ERCC8, CCDC28B, ISOC2, NOTCH2NLA, CD44, EBNA1BP2, PTGS1, USP15, GFOD1, CASC3, DHX58, NOC2L, TMEM204, MYC, IFRD2, FER, SNURF, CTNNBL1, GGH, CD34, ABCA7, SLC43A3, ANKAR, MYCN, C1orf174, C1RL, CHTF8, MBNL1, COXFA4, RNF4, ORAI1, TYMS, RPAP3, TRIM22, TMSB4X, SAP30BP, LYZ, CD99, PDZD8, HMGB1, CENPU, PRDX6, SFXN1, DUSP6, MAN2A2, ZSCAN26, MCM6, PSMG1, WDR49, TFPI, SHFL, SLC39A1, RMND5B, SMIM24, S100A11, EXOSC5, FADS1, EIF3A, ANKRD10, SERGEF, GLRX3, SS18, MYO18A, HELLS, ZWINT, CA13, FABP5, ABCC4, RAD51C, AMD1, POLR2F, CSF3R, CPA3, MZB1, LRRC70, NCBP2, AHCY, SNRNP40, TMEM161A, MAGED4B, HADH, ANXA1, PPIH, SLC40A1, SCN9A, TMEM160, RPS19, HINT1, IRF3, ZNF660, SASH3, RPL35, JPT1, TPT1, PDE6D, STMN1, HLA-DPB1, ZFP36L1, KRT1, ITGB3BP, KLF1, SLC39A3, GMNN, FBXO7, ALDH1A1, IFITM3, MRPL42, GLOD5, PRDX4, SSRP1, DYNC2I2, NHP2, SUMF2, TMEM25, RFC4, DDX54, ANKRD28, UCHL1, DEF6, FADS2, FH, DTL, TXNDC5, EIF4G1, RSRP1, FNBP1, USP34, RPS21, PPP1R10, CWC25, RFC5, TCEA1, EIF3J, PARP11, RNPS1, WDFY2, HLTF, ASCC2, EMC2, UQCRQ, TSPAN2, NUCLEOLIN, PHAX, VPS33B, ITGA2B, TCP11L2, SHOC2, SF3B4, PRADC1, HDHD5, MYADM, PHF12, SEH1L, PSMB6, COMT, SMIM15, TM4SF1, KLF6, CIAO2B, BTK, RPLP2, FKBP4, BAG5, H2AZ1, TAGAP, ATP8B4, CHTF18, NFRKB, UROS, ARV1, MPP1, WDR12, IKBKB, ACTA2, CORO1A, NAA38, NDUFA9, MRPL52, SRP9, SOX4, CERS5, PARK7, CPNE3, ROMO1, LSM12, FTH1, IAH1, PSTPIP2, DNAJC9, IL1B, CD200, TSEN54, MEA1
